Paper: PMC9273595
Gene lists read by software from the paper's tables and supplementary files (Rummagene). Names were converted to human gene symbols, whatever the organism studied; row order is not kept.

Column: 41467_2022_31248_MOESM10_ESM.xlsx-Supplementary_Fig_7c-Unnamed_1
Genes (9): MMP9 MMP14 MMP7 MMP13 MMP3 MMP1 MMP10 MMP8 MMP2

Column: 41467_2022_31248_MOESM5_ESM.xlsx-Sheet1-Unnamed_1
Caption: and Glutathione synthetase (GSS) were significantly upregulated in the presence of exogenous glycine (Fig. **3**)  Supplementary Data 3
Genes (1254): DYNLL1 ARID5A DCUN1D2 SLC4A7 KHSRP TMEM237 KANSL3 ZNF688 TMED10 BZW2 AFDN YBX3 HSF1 PPM1A TPD52 HARS1 SUCLG2 SCYL2 FLVCR1 HEMK1 NDUFAB1 CHD4 PPFIBP1 TPM3 SCRIB MAPK1 GIT2 C8orf58 SCARF2 PPHLN1 ANP32E FUT8 ETS1 SRSF2 PALM2AKAP2 SLC25A39 CEP128 TMEM218 FKBP5 RNF13 MLH1 NCOR1 ABLIM1 RHBDF2 DNAJC14 PSME3 HEXIM2 NBPF1 ITPRID2 NUP93 RNPS1 HDAC2 RUNX3 WWC2 NARS2 FBXL19 QKI SLC19A2 RPTOR ATP6AP2 GPN1 TMPO ARHGAP17 CLEC2D VCF1 USP3 HRAS NEDD4L BOD1 CFAP410 TCEA2 CDK5RAP3 KCTD20 CEP44 KCNN4 VPS36 PDPR CNKSR1 SLC37A4 APBB1 CUTA TM9SF1 EHMT2 GALNT10 CDCA3 KIF2C DZIP3 ARHGEF18 ZNF518A NARS1 LIN54 RASGRP4 SLF1 MXRA7 TP53BP1 BCAP29 NDUFS2 ARHGEF9 RAVER1 R3HCC1L MYO1C MOGS CEP170B RABGGTA ZNF721 ADAM22 TSPYL2 SMAP2 DAG1 FLII MRPL49 ASPH KRT86 M6PR TNFRSF11A ANP32A EML3 MYH10 SMARCD3 MBTD1 VIRMA FIP1L1 BKGD NT5C3A NLRC5 STRBP POM121 BUB1 SGO1 STX3 TMOD1 FBXO38 SLC7A6 TUBGCP2 INTS6 SMG1 DFFB MANEAL VWCE CREM YY1AP1 AP2M1 OPA1 MFN1 BID POLH MFSD2A GUF1 CGRRF1 USP38 MYO19 ELMOD3 SLC25A28 NUBPL ZFAT ZBTB17 USP4 MGME1 ATP6V1H EIF2S3B CPEB2 CRTC2 EPN2 IPO11 TRMT2B GPALPP1 MSH5 GTF2F1 DIRAS1 OSBPL10 SPAST WDR54 NCKAP1L ASNS HARS2 CD276 FBXO21 CRYBG1 DCPH1 SGSH MKS1 GANAB NR1I3 ZNF410 ASAH1 TUBA1C VPS13D ATP11B ACSS2 CNOT6 CDK5RAP1 NIPA2 DZIP1 LONP1 VAC14 ADCY7 CIITA RPS10-NUDT3 TPGS2 HDGFL2 NCOA4 PBX3 LRIG1 ZNF587 RCL1 LARP7 ARMCX5 RAD50 FNIP2 NPR3 ARID1A ADK CBL SYNE1 NAT10 MAP3K20 SFMBT2 PPAN-P2RY11 FBXO36 SLC35A2 CIB2 ELOF1 RPL34 CPNE2 LCORL ACTR8 GIGYF2 HAS3 AKT2 ACAD8 AP2B1 ANKLE2 REEP4 CASP9 B9D1 KATNBL1 EHHADH REPIN1 PLIN3 DUS2 CNOT6L FBXW7 SBDS CNOT8 SEC61A2 HK2 PSMC5 RBM47 KDM4C STIM1 SLC44A1 AREL1 PRPSAP2 SEC24D PPP1CB LIMA1 TMEM214 NPIPA8 GNAI2 PARN UCK2 EIF2D MSRB1 NR3C1 TIMM17B DPP3 RPUSD3 TRIP10 KCTD6 PRMT2IP PCMT1 NPHP3 GAA POLR1B CCHCR1 FAM135A ZNF581 FZD6 CFAP418 PARP14 GORASP1 ELP3 SLC6A9 TOMM40L UBE2A SLC12A4 DCTPP1 PANK2 PLEKHA2 BSDC1 CCNG1 INTS2 COPS3 ARHGAP4 GALNT14 LIPA ATG4A FBF1 RBM14 CEP120 BMPR1A WDR74 CCDC74A CAPG SH3BP5 CERS4 TVP23B ACSL5 CFLAR PARP11 UQCRB MORF4L1 FLNA LMBR1 LTBP4 HVCN1 NANOS1 COX7A2 ID2 ARHGAP12 HMGCR PTPN9 RPS9 UBA3 PRIMPOL IFT80 MAPRE2 RPRD1B DPH1 RAE1 HIC2 ZC2HC1C MAPKBP1 RARG JMJD6 PLBD2 CAP1 FCHO1 PREPL PROSER3 ZNF589 COPG1 NPL TES CDC14A IPO4 MIEF1 ASAP1 TNFRSF1A AMZ2 HLA-B IQGAP2 ZNF678 TRIM39 FSBP HSF4 TBCE KLF6 PIGA RGS3 EXO5 PHKA1 SNAPC5 MFGE8 HERC4 NOP2 EEF1D IGSF8 ARPC1B GRHPR GMPPA SIPA1L2 ACY1 FBXO41 RUNDC3A STK16 DPYSL3 MZF1 METTL3 AP1S3 AFTPH C2CD3 CUL9 MOCS2 APLP1 CES3 ARRB2 TFE3 ISY1-RAB43 PAXIP1 WIPF2 KRT81 CRLS1 PLEC NBAS MSH2 ALG9 RPL5 SLC25A25 PKP4 ITGB8 EPB41L5 COA6 SP4 DDX27 TPRN NDUFS1 PRKAR1A KCTD7 DHX36 DCP1B MTMR9 MBNL3 CCDC93 SLC11A2 CLIC4 UBE2V1 POGLUT1 SIRAL2 ZNF641 MICALL2 SPG7 SDHAF2 SLC35F5 TPD52L2 B4GALT4 CDYL ALOX5AP ANXA6 SIPA1L1 GPN2 EIF3L ITGB1 RBM15 APEH CNDP2 ATP6V0A1 DOCK10 ATG5 NSFL1C TOP3A STAG1 ORC3 SCAP MTREX SNRNP70 CCDC51 LASP1 TARS1 SLC26A11 NELFA XPNPEP3 GALK1 CELF1 SPHK1 SHQ1 TRIM32 ADGRD1 INTS9 FBRSL1 YIPF5 TBC1D31 TNIP1 PEX11A SSBP4 SLC39A10 GGT1 ZMAT2 TYW3 ZBTB45 EHD1 ZC3H7A RUBCN KAT14 RPS6KA1 NONO KIFBP BLCAP SENP3 SLC25A24 KIF24 CILK1 SMARCE1 CYP20A1 CAPRIN2 MAP4 ICAM5 ENY2 C2CD2L MED15 SLBP ZC4H2 RAPGEF5 FDFT1 MTA2 AKAP8 NKIRAS2 XRCC2 CD46 SLC38A12 JRK STON2 CNTROB NF1 IL17RB CHP1 RPS6KC1 NISCH B2M PIH1D1 EPS8 DCP2 SART3 CLASRP ZC3H6 PNPO SCN8A SP110 PPM1F TMEM101 ZNF596 MED17 NETO2 DDX17 MTF2 SIMC1 ANKMY1 RNF170 DNHD1 UAP1 PTPRC DOCK9 TASOR2 PEX10 PFKFB3 NEO1 PELI3 YIPF2 HNRNPLL RCHY1 KIFAP3 RNF121 DGAT2 MELK GLT8D1 SCAMP5 TSTD1 RHOH ATAD3A APTX SURF4 SMC6 ST3GAL3 H2AJ DDX1 EIF4G3 HDLBP TDP2 BRPF3 TRMT61A SEPSECS OXR1 C1QBP RUNX2 CAPN1 FARSA USP42 BEND3 TIMM50 GTF2H1 RIC1 ATP6V0D1 GRHL1 ZMYND8 SH3KBP1 PLK1 USP47 RNASEH2C SUCLA2 EOGT SLC22A23 TUBGCP6 GNS AGTRAP NCBP3 STAU2 GRK6 PLXNB2 PSMD10 EDA2R RPH3AL ATXN1 PEAK1 EPB41 VRK3 SBNO2 PIK3C3 COMT ZNF692 UBE4B HOXA1 MINPP1 METAP2 TTC3 PPARD IFT46 ATXN7L3 RGPD8 GPR107 IFITM1 CNKSR2 FLNB SAE1 SNX5 ARID4B OSGIN1 FER C12orf43 SELENOM NDUFAF6 RREB1 CTNNA1 CORO6 BTN3A2 CCDC82 RPP40 ZNF274 SPN SUPT20H CDK3 GPR146 ALDH1L1 USP28 STIL PRR14L EPS15L1 DAB2IP MTRR SZRD1 PSMA8 PLXNC1 SNPH ARHGAP21 VPS45 BRD9 MTFR1 SLC4A4 JMJD4 PAK1 BBS4 UBXN8 SLC39A14 NOLC1 SLC2A1 SPG11 ZNF516 ITPRIPL1 EPM2A UBL4A TPP1 KXD1 FKBP4 PACSIN2 NLRP1 PPOX MON1A ENTPD5 DLG1 ADCK5 PEX1 RFC4 OSBPL3 CSNK1G1 CEMP1 OXCT1 EIF2AK4 IRAG2 CCSAP ADGRE2 CLCN6 CARS1 POGZ ITM2C ATP8A1 SOCS6 DHX35 FAIM NUCB1 ARHGAP27 STRIP1 MYB DPY19L1 AMPD2 CDK14 ZNF776 POC5 SLC1A5 MPC1 ZBTB14 CUX1 PHF8 HEATR6 SCARB1 ZNF329 GSS SETD4 RWDD4 KAT8 CEP78 TRAF3 VOPP1 MKRN1 BCORL1 OSBPL9 ADNP COPS4 UBA5 PIAS2 RPL26L1 RTF2 STX18 TACC1 PHYH TBC1D9B UPRT MAEA RBM33 OGG1 CENPN VDAC2 CHN1 ACSF3 FNIP1 SOCS2 DPF3 SACK1G MARK2 SLC3A2 ACVR1 PXK TPRA1 WDR41 TTLL7 SNRPN RSRP1 SCARB2 WRNIP1 CCDC163 MBOAT7 CDKL5 MSANTD4 DQX1 ZBTB46 CYFIP2 SLC35A3 CNP ZNF780B AHCTF1 GDI2 TBC1D23 PRIM1 ZNF48 EPHX1 TTC5 CSDE1 PPFIA4 HSPE1 WDR53 CCDC22 MIER3 PPWD1 REXO4 DDX3X SLC38A9 ACAA2 TMEM170A KAZN DCTN5 CTNND1 DNAJB1 LRRC14 GNA12 LIMK1 CDK8 DNAJC2 OGFOD2 LRRC37B SNRPD2 SPG21 ZDHHC8 CMTM4 PSRC1 IBTK CEP131 ZNF232 AOPEP TCF4 ERMP1 LRRFIP1 TXNRD2 MYO18A FCHSD2 ZNF644 ABI3BP VPS26C RMND5B R3HDM4 RPL36 KANSL1 DVL2 MAD2L2 RABEP2 NHP2 PLEKHM1 RNF19A TSC1 RBM23 SETD1B ELOA AZI2 PSMA6 NUDT13 ARMC9 SEC22C ZMYM3 METTL15 ANKRD13B BARD1 CTSB BRD1 CTCF ACER3 CYP1A1 SUN2 STX16 CPNE7 NEK1 PCYOX1 UBAP1 VPS13A PDCD6 PARP6 TRAF5 SPRY1 PUSL1 PAK4 HIPK3 PARP8 ABCB9 ZNF624 WASHC2C FN3KRP P2RX5 EPHB6 HMBS SCNN1B VPS35L CLASP2 PIK3CD ATE1 SZT2 PLSCR1 GREB1 VPS33A CNEP1R1 THUMPD2 MIGA1 GABRB2 FANCC MRM1 CAMK2G SHMT2 KEAP1 LPCAT1 IKZF1 SMG8 TFDP1 MAGED2 ADGRA3 RASSF8 ARF6 SEMA4C RGS14 HSPA4L MTFR1L PIDD1 RPS6KA3 ODF2 PPP2R5E SLC25A29 MITF ZYX CLIP1 SRRM1 ALKBH8 FANCL NDRG2 AGAP3 HELB BRD4 MED22 EEF1AKMT3 STXBP2 STRADA ZBTB35 TCF12 TGOLN2 KLHL15 PIGX PRICKLE1 SPNS1 NSG2 PCDHB6 PLK4 ARL13B TDRD3 CALCOCO2 FRS3 CNTRL NEDD4 REPS1 PDE8A ADD2 FBXO3 CIRBP WWP1 ARHGEF26 LPIN2 ARHGAP35 TPT1 PEMT HACL1 HLA-DMA TMEM39A HMG20A LRRC28 DYNC1H1 ARMC1 FXR1 NCSTN PBK UCK1 AIFM2 EMC7 MDN1 CCDC117 B4GALT2 SARS2 SUGP2 PSME4 MTO1 TET2 GABRG2 TRIP12 TACC3 CMTM8 ATP5F1A ARSG STK26 TXNL4B PSEN1 ORAI2 ABHD5 OAZ2 MAP7D3 IL6ST TSPAN14 IL18BP CTH IKZF3 MMS19 DMAC2 RRP12 CHEK2 LIPT1 CCT5 CCDC32 PEX11G KLHL8 FOXP1 KDELR3 ZNF438 ACAD11 SSBP3 MYO9A TOLLIP SANBR SVIL ZDHHC7 LAMA5 HSPH1 TNPO1 DGCR2 APLP2 ASXL1 PLD3 PBRM1 PEX11B DEDD EXOSC8 ZDHHC14 PPP1R12A TGFBR1 BLTP2 CRTC1 KMT5B BLTP3B KIF2A SYNRG CLDN12 NFS1 SHKBP1 TPST2 PLXNB1 CORO1A C20orf96 ARHGAP44 KIF21A MAP1S APP RO60 CRACD KAT6B DHRS4 TYRO3 RFX3 LDLR PPP1R26 RELB ATP8B3 ARHGAP6 TRIO HSH2D BIN2 SSR1 MICB RRBP1 PA2G4 STARD4 NDUFS4 DERA MRPL4 SETX CORO7 PHACTR4 PAN2 SOAT1 ILF3 C19orf12 ZSCAN29 RMI2 PYROXD1 PDXK PCGF5 NCAPH FIRRM RMDN3 RAD51AP1 NEB ENOX2 PHYKPL ZNF148 PRKACB EIF2AK3 PPARG CCND3 FAM47E-STBD1 FAM111A KIF20A SETD2 ZNF322 TFEB PGM3 CSAD ABTB1 E2F3 INPP5B TESK1 ZEB2 FAM53C AKIP1 PSEN2 HERPUD1 TRAPPC10 PHF1 CLN5 CSNK2A1 RPL17 BCL11B NUSAP1 USE1 DDHD2 GRSF1 DNMBP BNIP2 WBP2 DNAJC16 ARHGEF2 NKRF PLXND1 CHTF8 TMEM59 VAMP8 SERP1 TM2D2 ZCCHC7 SOCS5 PYCR2 CTNNB1 LPXN HMG20B XPO1 ARL4C AP3B1 ZNF212 LCOR CDK16 ZBTB1 CUL3 SELENOW IL2RG AFF1 RABL3 NIN DYNC1LI1 HIP1 HSD17B4 GXYLT1 ECPAS DIAPH1 ATXN3 SNX1 MED12L SPRYD7 ACOT8 YIF1B GOLGA8B KCNC4 ADD1 MICU1 DHDDS JARID2 TFAM AKAP1 CENPA STK4 CCDC136 PIK3AP1 THEMIS2 RIPOR1 DTL KLHDC4 CCDC112 MYADM IDH3A RTKN SEMA6D SBF1 SUMO3 FLYWCH2 RBM25 ZDHHC20 GOLGA2 TCTN2 TSC2 KIAA0319L SPTBN1 ZNF207 NEK6 TMED6 ZC3H14 ATP13A3 UGDH CCDC66 ZNF195 DERL1 LRRK1 CDPF1 FOXJ3 FAM149B1 USP37 RASGRP2 HAUS1 GLDC ZNF136 WDR81 HAUS3 PRKAG1 ZNF2 CDK1 DEGS1 AACS UHRF2 ZNF780A MIA2 PKMYT1 DOCK7 XRCC1 NAPEPLD GLOD4 TBL1X RIF1 RND3 ERCC3 BTD VIPAS39 PDE1B PPFIBP2 ZDHHC5 RELT ERBIN LPP WDR4 COQ8B SHISA5 RETSAT UBB ZBTB38 AGPAT1 CLDND1 VWA8 APAF1 MYL6 ZNF286A NDUFAF7 DNAJC3 TMEM185A ZNF263 ABCC4 GOSR2 KCTD10 IL21R NAA50 SMN1 ZEB1 DOK3 SCP2 ZNF784 PGK1 SUFU SET PAICS GHR BPHL POLA1 NTHL1 PABIR3 MNMIP1 IMPA2 SKIC2 KDM2A YTHDF2 KIAA1586 PLEKHA7
